Gene lists read by software from the paper's tables and supplementary files (Rummagene). Names were converted to human gene symbols, whatever the organism studied; row order is not kept.

Genes (5): AKR1A1, AKR1B1, AKR1B10, AKR1C1, ELANE
Column: v1.xml-Table_1-Enzyme

Paper: PMC4414726
